Source: Rummagene, which extracts columns of genes from supplementary tables. Genes are given as human symbols even where the study used another organism, and not in the table's order.

Genes (12): PMEL SMN1 PAX8 GFAP PAX2 PECAM1 EGFR NCAM1 ENO2 CD34 PDPN CD163
Column: bcr-2023-255581.nxml--Antibodies
Caption: (figure 4). The immunohistochemical findings and detailed information of the antibodies were summarised in **table 1**  Immunohistochemical findings and the detailed information of the antibodiesVimentinNSECD56SynCD31CD34Fli-1S100EMAα-InhibinPAX2PAX8CgACytokeratinD2-40HMB45Factor ⅧDesminSMAEGFRCD163GFAPKi-67

Paper: PMC10254896
